Gene lists read by software from the paper's tables and supplementary files (Rummagene). Names were converted to human gene symbols, whatever the organism studied; row order is not kept.

Genes (2230): A2ML1, AASDH, ABCA1, ABCB10, ABCG1, ABL2, ABLIM1, ABLIM3, ABRAXAS1, ABTB2, ACAT1, ACBD3, ACOT12, ACOT2, ACOT4, ACOT8, ACOXL, ACSBG2, ACSL4, ACTL7B, ACTR8, ACTRT1, ACVR2A, ACYP2, ADAMTS6, ADAR, ADAT2, ADCY10, ADCY3, ADCY5, ADCY8, ADGRA2, ADGRF4, ADGRG4, ADGRL1, ADGRL2, ADGRV1, ADO, ADPRHL1, ADRA2C, AFF1, AFF3, AFG2A, AGMO, AGO2, AGPAT3, AGPAT5, AGRN, AK2, AK9, AKAP13, AKAP7, AKAP8, AKR1A1, AKR1B1, AKTIP, ALCAM, ALDH1B1, ALDH1L1, ALDH5A1, ALDOC, ALG10, ALG10B, ALKAL1, ALOX12B, ALOX5, ALPK1, ALS2CL, AMACR, AMBN, AMBRA1, AMER1, AMMECR1, AMOT, ANAPC16, ANAPC5, ANAPC7, ANGPT1, ANK1, ANK2, ANK3, ANKAR, ANKDD1A, ANKH, ANKRD12, ANKRD13B, ANKRD30B, ANKRD30BL, ANKRD33B, ANKRD34B, ANO2, ANO5, ANO6, ANO9, ANP32B, ANP32D, ANXA1, ANXA6, AOAH, AOPEP, AP1S2, APBA2, APOB, APOBEC4, APOOL, APRT, ARAF, ARF1, ARFGEF2, ARFIP1, ARG1, ARG2, ARHGAP20, ARHGAP24, ARHGAP25, ARHGAP42, ARHGAP8, ARHGDIB, ARHGEF16, ARHGEF26, ARID5B, ARIH1, ARL14EP, ARL15, ARL3, ARL6IP6, ARMC9, ARPC5, ARSF, ARSJ, ARVCF, ARX, ASAH2, ASAP1, ASB13, ASB4, ASMTL, ASPH, ASXL1, ASXL3, ATAD2B, ATE1, ATF6, ATF7, ATF7IP, ATG14, ATP10D, ATP1A1, ATP2B1, ATP2C1, ATP2C2, ATP5MC3, ATP5PF, ATP8B1, ATP8B4, ATXN1, ATXN2, AUP1, AUTS2, AVPR1A, AZIN2, B2M, B3GNT2, B4GALT5, BACH1, BACH2, BAGE5, BAIAP2L2, BANK1, BARD1, BARX2, BASP1, BATF, BBS9, BBX, BCAS4, BCAT1, BCKDHB, BCL11A, BCL6, BCO2, BDH1, BDKRB2, BEND3, BEST1, BHLHE23, BHLHE41, BICD1, BIRC3, BLNK, BLTP3B, BMAL1, BMAL2, BMP2, BMP3, BMP8A, BMPER, BNIP1, BOD1, BORA, BRINP1, BRIP1, BRME1, BTBD2, BTBD7, BTD, BTN3A1, BTRC, BUB3, BZW1, C11orf58, C11orf91, C1QL2, C1orf159, C1orf21, C20orf204, C2orf76, C4orf33, C4orf46, C5orf46, C6orf141, C6orf52, C6orf58, C7orf33, CA10, CAB39, CABP1, CACNA2D1, CACNB4, CACNG1, CACUL1, CALCB, CALCR, CALCRL, CAMK1D, CAMK2D, CAMK2G, CAMK2N1, CAMK4, CAMTA1, CANX, CAPN13, CAPN5, CARD11, CARD16, CARD8, CARMIL1, CASP1, CAST, CASZ1, CAVIN1, CBFA2T2, CBLB, CBLL2, CBR4, CC2D2B, CCDC102B, CCDC122, CCDC174, CCDC178, CCDC179, CCDC192, CCDC196, CCDC200, CCDC32, CCDC6, CCDC66, CCDC68, CCDC70, CCDC71L, CCDC85C, CCDC88C, CCDC90B, CCDC91, CCDC97, CCKAR, CCL3, CCL4, CCNA1, CCND3, CCNDBP1, CCNG2, CCP110, CCR4, CCR7, CCSER1, CCSER2, CCT8L2, CD22, CD226, CD24, CD247, CD300E, CD58, CD70, CD74, CD80, CD82, CD9, CDADC1, CDC14A, CDC42EP3, CDC50A, CDC7, CDH11, CDH12, CDH17, CDH18, CDH19, CDH26, CDH3, CDH6, CDH8, CDK13, CDK14, CDK8, CDKAL1, CDYL, CEACAM16, CEACAM4, CEBPD, CEBPG, CEBPZ, CELF1, CELF2, CELF4, CELSR2, CEMIP, CENPA, CEP120, CEP126, CEP128, CEP152, CEP68, CEP89, CER1, CERCAM, CES5A, CFAP141, CFAP161, CFAP43, CFAP45, CFAP54, CFAP61, CFHR3, CGA, CGB7, CGGBP1, CGRRF1, CHAC2, CHCHD10, CHD1L, CHD6, CHD9, CHML, CHMP4B, CHODL, CHPT1, CHRDL1, CHRM2, CHRM3, CHRNA1, CHRNA4, CHRNA7, CHRNB2, CHST14, CHST7, CHSY3, CIAO2A, CIROZ, CISD1, CISD3, CKAP4, CKM, CLCF1, CLDN14, CLEC1A, CLEC2D, CLIC2, CLIC4, CLIP4, CLNK, CLP1, CLRN2, CLVS2, CMC4, CMTM7, CMTM8, CMYA5, CNBD1, CNKSR2, CNNM2, CNOT6L, CNTN1, CNTN5, CNTN6, CNTNAP4, CNTNAP5, COA5, COA7, COBLL1, COG2, COL1A2, COL22A1, COL4A3, COL6A3, COL8A1, COLEC10, COLEC11, COLGALT2, COMMD1, COMMD10, COMMD9, CORO2B, COTL1, COX17, COX4I1, COX6C, COX7A2, COX8A, CPA4, CPB2, CPEB4, CPNE1, CPPED1, CPSF6, CPXCR1, CR1L, CRACDL, CRB1, CRCP, CREB5, CREBRF, CREG2, CRELD2, CRISPLD1, CRISPLD2, CRTAP, CRTC1, CRTC2, CSF1, CSGALNACT1, CSMD1, CSNK1A1L, CSNK1G3, CSRNP3, CSTA, CSTF2T, CSTL1, CSTPP1, CT45A1, CTAGE1, CTBP2, CTH, CTNNB1, CTNND2, CTRB1, CTSE, CTTNBP2, CTXN3, CUEDC2, CUL3, CUX1, CWC27, CWH43, CXCL13, CXCL17, CXCR5, CYB5A, CYP11A1, CYP3A7, CYP46A1, CYRIA, CZIB, DAB2IP, DACH1, DACH2, DAD1, DAGLA, DAP, DAPK1, DCAF12L1, DCAF12L2, DCAKD, DCBLD2, DCD, DCDC2, DCLK2, DCLK3, DCSTAMP, DDOST, DDX18, DDX24, DDX3Y, DDX59, DDX60, DDX60L, DELE1, DENND1B, DENND2B, DENND3, DENND4A, DEPDC1, DEPDC1B, DERA, DERL1, DEUP1, DGKB, DGKG, DHRS12, DHRS2, DHRS4, DHX34, DHX58, DHX9, DIP2B, DIPK2A, DIPK2B, DISP2, DKC1, DKK2, DLG2, DLGAP4, DLX6, DMD, DMRTA1, DNAAF11, DNAH5, DNAH6, DNAJA2, DNAJC10, DNAJC13, DNAJC15, DNMT3L, DOCK10, DOCK3, DOCK4, DPP10, DPP4, DPP6, DRD5, DROSHA, DSP, DST, DTNBP1, DUSP1, DUSP15, DUSP19, DUSP26, DUSP5, DVL1, DYRK1A, EAPP, EBF1, EBF4, ECE1, ECHDC1, EDEM3, EDIL3, EDN1, EEA1, EED, EEF1A2, EEFSEC, EEIG2, EFNB2, EFR3A, EGF, EGLN3, EGR2, EHD3, EHD4, EHF, EHMT1, EID3, EIF2AK3, EIF2S2, EIF3J, EIF4E, EIF6, ELAC2, ELAPOR1, ELAVL2, ELF4, ELK3, ELMO1, ELOB, ELOVL3, ELOVL6, ELP3, EML5, EMP1, EMP2, EN1, ENDOV, ENOX2, ENPEP, ENPP5, ENPP6, ENSA, ENTPD4, ENTPD7, ENTREP1, EPB41L5, EPDR1, EPHA2, EPHA3, EPHB1, EPRS1, EPS15, EPSTI1, ERAP2, ERC1, ERCC4, ERG, ERGIC1, ERI2, ERICH4, ERN1, ESD, ESRRG, ESYT2, ETF1, ETHE1, ETV1, ETV5, ETV6, EVA1A, EVI5L, EVX2, EXO1, EXOC2, EXOC6, EXT1, EXTL2, EYA3, F5, FAABTP, FAAH2, FABP5, FAF1, FAHD2A, FAM107B, FAM110A, FAM110B, FAM124A, FAM131C, FAM133A, FAM135B, FAM13A, FAM161B, FAM181B, FAM241A, FAM3D, FAM43A, FAM53A, FAM76B, FANCL, FAR2, FARS2, FASLG, FASTKD5, FAT1, FAT3, FAT4, FBLN1, FBRSL1, FBXL17, FBXL22, FBXO32, FBXO33, FBXO4, FBXW11, FBXW4, FBXW7, FCGR2A, FCN1, FCRL5, FDPS, FGD3, FGD4, FGF13, FGF9, FGFR3, FGGY, FHL2, FHOD1, FICD, FIG4, FIGN, FILIP1, FIP1L1, FJX1, FLNB, FLRT3, FMNL2, FMO4, FNBP1, FNDC3A, FNDC3B, FNIP2, FNTA, FOXB1, FOXK1, FOXN3, FPR3, FREM1, FRG2B, FRMD4B, FRMD8, FRRS1, FSCB, FSCN1, FSD1L, FSD2, FSHR, FTL, FUNDC2, FYN, G2E3, GAB2, GADD45A, GADD45B, GALC, GALK2, GALNT1, GALNT14, GALNT17, GALNT4, GAREM1, GAREM2, GARIN6, GARNL3, GATA5, GBA3, GBF1, GBP1, GBP2, GBP3, GCA, GCFC2, GDAP2, GDI2, GFI1B, GGT1, GGTLC1, GHITM, GHSR, GIPC2, GIT2, GJA3, GK5, GLG1, GLIS2, GLYATL1, GMPR, GNG2, GNL3L, GNPDA2, GOLGA3, GOLGA6L22, GOLGB1, GOLIM4, GORAB, GP2, GPAT3, GPATCH11, GPBP1, GPC5, GPHN, GPHRB, GPM6A, GPN2, GPR137B, GPR141, GPR150, GPR171, GPR20, GPR3, GPR37L1, GPR68, GPRIN3, GPX3, GRAMD2B, GRAMD4, GRB14, GREM2, GRHL3, GRIK2, GRIN1, GRIP1, GRPR, GRXCR1, GSC2, GSDME, GSS, GSTT4, GTF2A2, GTF2B, GTF2E1, GTF3C2, GTF3C5, GTF3C6, GTPBP6, GXYLT1, GYPC, HAAO, HABP2, HACD4, HACE1, HADH, HAO2, HAPLN1, HAPSTR1, HAS2, HAS3, HCFC2, HCLS1, HCN1, HCN2, HCN4, HDAC9, HDC, HDHD2, HECTD2, HEG1, HELQ, HGSNAT, HHAT, HHIPL1, HHIPL2, HHLA2, HIF1AN, HINT1, HIP1, HIPK3, HIVEP2, HLA-A, HLA-B, HLA-C, HLA-DMA, HLA-DOA, HLA-DOB, HLA-DPA1, HLA-DPB1, HLA-DQA1, HLA-DRA, HLA-DRB1, HLA-E, HLA-F, HMCN2, HMGB1, HMGCR, HMGN3, HMGN5, HMHB1, HNRNPCL1, HOATZ, HORMAD2, HRC, HRH2, HS2ST1, HS3ST1, HS6ST3, HSD11B1, HSD17B10, HSPA1B, HSPA9, HSPB8, HTR2A, HTR2B, HTR4, IBTK, ICAM2, ICAM4, ICE1, IDH2, IFFO2, IFI16, IFI44, IFI44L, IFI6, IFIT1, IFIT1B, IFIT2, IFIT3, IFIT5, IFNA5, IFNA7, IFNAR2, IFNE, IFNW1, IFRD1, IGF2R, IGFL1, IGSF23, IL10RB, IL15, IL17B, IL19, IL1R1, IL1RAP, IL1RN, IL20RB, IL22, IL22RA1, IL23A, IL2RB, IL3RA, IL6R, IL7, ILDR1, ILF3, IMMP2L, IMPG2, INCENP, INPP4B, INPP5A, INPP5B, INPP5F, INSIG1, INSM1, INVS, IPMK, IPO11, IPO4, IPPK, IRF1, IRF4, IRF9, IRX1, IRX4, ISM1, ISX, ITGA2, ITGA9, ITGAV, ITGB1BP1, ITGB6, ITGBL1, ITM2B, ITPR2, IZUMO3, JADE1, JAG1, JAK1, JAK2, JAKMIP2, JAKMIP3, JOSD1, JUNB, KANSL1, KANSL1L, KANSL2, KAT5, KAT7, KAZN, KBTBD8, KCNA1, KCNA4, KCNA5, KCNA6, KCNAB1, KCNC2, KCNC3, KCNE3, KCNIP4, KCNJ3, KCNK9, KCNMA1, KCNMB2, KCNMB3, KCNN1, KCNN2, KCNQ2, KCNS2, KCNS3, KCNV1, KCTD10, KCTD12, KCTD21, KCTD6, KCTD8, KDELR2, KDM2B, KDM4A, KDM6A, KDM7A, KEAP1, KEL, KHDC4, KHDRBS2, KHDRBS3, KHNYN, KIAA1191, KIAA1210, KIAA1755, KICS2, KIDINS220, KIF13A, KIF14, KIF21B, KIF26A, KIF2B, KIFAP3, KIRREL1, KISS1R, KLF12, KLF13, KLF14, KLF2, KLF5, KLF6, KLF9, KLHL1, KLHL8, KLK10, KMT2D, KPNB1, KREMEN2, KRR1, KYNU, L1TD1, LAMA2, LAMC1, LANCL2, LAPTM4A, LARGE1, LAS1L, LAYN, LBP, LCA5, LCLAT1, LCORL, LCP1, LCP2, LDB1, LDHC, LDLRAD3, LDLRAD4, LEF1, LGMN, LGSN, LHFPL6, LIG4, LIMS1, LINGO2, LIPA, LMF2, LMNTD1, LNPEP, LONRF3, LPAR6, LRATD1, LRCH1, LRCH3, LRFN1, LRP12, LRRC15, LRRC20, LRRC4C, LRRC7, LRRC9, LRRN3, LSM10, LSM14B, LTBP2, LTBP4, LY6E, LY6K, LY9, LYN, LYSMD2, MAB21L3, MACC1, MACF1, MACIR, MACO1, MACROD2, MAFB, MAGEA8, MAGEB18, MAGI3, MAML2, MAN1A2, MAP1LC3A, MAP2, MAP3K13, MAP3K15, MAP3K4, MAP3K7, MAP3K8, MAPK10, MAPK15, MAPK1IP1L, MAPKAPK2, MAPKBP1, MARCKS, MAS1, MAST2, MAT2B, MATN2, MBL2, MBNL2, MBOAT1, MBTPS2, MCC, MCCC2, MCM3, MCUB, MDGA1, MDH1, MDM2, MECOM, MED10, MED27, MED30, MED6, MEGF11, MEGF8, MEIS2, MEMO1, MESP2, MET, METTL16, MFAP3, MFSD1, MFSD2A, MGA, MGAT2, MGAT3, MIA, MICAL3, MICU2, MINAR1, MISP, MKRN2OS, MLC1, MLEC, MLKL, MMP21, MMP7, MNMIP1, MNS1, MNT, MOB2, MORC3, MOSPD2, MOV10L1, MPEG1, MPV17, MPZL1, MRAP2, MRGBP, MRGPRE, MROH5, MRPL19, MRPL36, MRPL46, MRPS14, MRPS30, MRTFB, MS4A7, MSC, MSN, MT4, MTERF1, MTFP1, MTHFD1L, MTHFD2, MTHFD2L, MTHFS, MTIF3, MTMR12, MTMR2, MTMR6, MTMR8, MTR, MTRR, MTSS1, MUC20, MUC3A, MUC7, MUTYH, MXRA7, MYB, MYCBP2, MYCL, MYF6, MYH9, MYLIP, MYLK2, MYO16, MYO1A, MYO5A, MYO5C, MYO6, MYOG, MYRIP, NAA30, NADK2, NAT8, NAV2, NBEA, NBPF1, NBPF15, NBPF20, NCK2, NCKAP1L, NCKAP5, NCOA1, NCOA6, NCOA7, NCOR2, NDE1, NDEL1, NDST4, NDUFAF7, NDUFS2, NDUFV2, NECAP2, NEDD1, NEDD4L, NEK7, NELFCD, NEO1, NES, NFASC, NFATC2, NFIB, NFKBIZ, NFX1, NHLH1, NHLRC3, NIBAN1, NIPAL2, NKAIN2, NKAIN3, NLRP1, NMBR, NMD3, NME1, NOC2L, NOL4L, NOS1, NOS2, NOTCH2, NOTCH2NLA, NOVA1, NPAS2, NPAT, NPBWR2, NPC1L1, NPL, NPLOC4, NPTN, NPY, NR2C1, NR3C2, NR4A1, NR5A1, NR5A2, NRARP, NRCAM, NRDC, NRG2, NRGN, NRIP1, NRK, NRN1, NRXN1, NRXN3, NSG1, NSL1, NSMAF, NSMCE2, NSMCE3, NSMF, NSRP1, NSUN4, NT5C1A, NT5DC3, NTM, NTMT2, NTSR1, NUBP1, NUCKS1, NUDT11, NUDT12, NUMB, NUP35, NUP54, NXT1, NYAP2, OAS2, OASL, OBI1, OCSTAMP, OGDH, OLFML3, OMG, ONECUT2, OPALIN, OPLAH, OPN1SW, OPRK1, OR13D1, OR4C46, OR4M1, OR51V1, OR52E2, OR52K1, OR6C70, OR6M1, OR7A17, OR8A1, OR8B12, OR8B4, OR8B8, ORC5, OS9, OSBPL3, OSBPL9, OST4, OSTF1, OTOA, OTOGL, OTOL1, OTUD4, OTULIN, OTULINL, OTX1, OXNAD1, OXR1, OXTR, P2RX4, P2RX7, P2RY8, P3H2, PABPC4L, PABPC5, PACSIN3, PAFAH1B2, PAGE4, PALLD, PALM2AKAP2, PAM, PANX2, PAPOLG, PAPPA, PAQR8, PARL, PARP11, PARP12, PARP14, PARP15, PARP4, PARP8, PAWR, PAX7, PCCA, PCDH1, PCDH10, PCDH15, PCDH17, PCDHAC2, PCED1B, PCF11, PCIF1, PCLO, PCOLCE2, PCSK1, PCTP, PCYT1B, PDCD6, PDCD6IP, PDE11A, PDE4B, PDE4D, PDGFB, PDIA3, PDIA6, PDLIM5, PDS5A, PDSS1, PDZRN4, PELI2, PEPD, PFKP, PGF, PGM1, PGM2, PGM3, PHACTR1, PHACTR4, PHB1, PHF14, PHF3, PHKG2, PHTF2, PHYHD1, PIANP, PIGA, PIK3C2G, PIK3C3, PIK3CB, PIK3R1, PIK3R2, PIK3R3, PIK3R6, PIP4K2B, PITPNM2, PITX2, PJA2, PKIA, PKIG, PLA1A, PLA2G4A, PLA2G4E, PLA2R1, PLB1, PLCH1, PLCL2, PLCXD3, PLEK, PLEKHA2, PLEKHA7, PLEKHA8, PLEKHG3, PLEKHG7, PLEKHO1, PLG, PLGRKT, PLIN5, PLLP, PLN, PLOD2, PLPP3, PLPP7, PLPPR1, PLPPR4, PLSCR1, PMEPA1, PMM2, PNKD, PNLIPRP3, PNMA2, PNN, PNOC, PNPLA4, PNPLA7, PNRC2, POC1B-GALNT4, POF1B, POLD1, POLG2, POLR1E, POLR3GL, POLR3K, POM121L12, PON1, POTEA, POU3F4, PPARA, PPARGC1A, PPDPFL, PPFIA4, PPFIBP2, PPM1H, PPP1R12B, PPP1R1A, PPP1R9A, PPP2R2B, PPP3CC, PPP4R2, PPP4R3B, PRAG1, PRB3, PRC1, PRCP, PRDM14, PRDM15, PRDM2, PRDM9, PRELID2, PRELP, PREP, PREX1, PRICKLE1, PRKACB, PRKAG1, PRKD1, PRKG1, PRL, PRLH, PRMT8, PROSER3, PROX1, PROZ, PRPH, PRPSAP2, PRR16, PRR23E, PRR5L, PRRC2C, PRSS37, PRSS48, PSAP, PSEN2, PSMA5, PSMC4, PSMD10, PSMD12, PSMD13, PSMD14, PSMF1, PTCHD4, PTDSS1, PTGER3, PTGER4, PTHLH, PTP4A1, PTP4A2, PTPN1, PTPN3, PTPRE, PTPRF, PTPRG, PTPRJ, PTPRU, PTTG1, PTTG2, PYDC5, PYGM, PYROXD1, QPCT, R3HCC1L, R3HDM1, RAB10, RAB11A, RAB11FIP1, RAB18, RAB21, RAB26, RAB28, RAB2B, RAB3B, RAB3C, RAB3GAP1, RAB5B, RAB9A, RABGAP1L, RABGEF1, RAD51AP2, RAI14, RALYL, RAMP3, RAP1A, RAP2A, RAP2B, RAP2C, RAPGEF2, RAPGEF6, RARA, RARB, RASEF, RASGEF1B, RASGRP1, RASGRP3, RASL11A, RASL12, RASSF10, RASSF2, RASSF8, RBBP8, RBCK1, RBFOX3, RBM14-RBM4, RBM26, RBM4, RBM46, RBMS2, RBMXL2, RBMY1E, RBPJ, RC3H1, RCC1, RDH13, RDH14, RDX, REG4, REL, REM2, REPS2, RESF1, RETREG1, RFC3, RFFL, RFPL4AL1, RFPL4B, RFTN1, RFX2, RFX3, RFX7, RGL1, RGMA, RGPD2, RGS1, RGS10, RGS16, RGS20, RGS3, RHAG, RHOB, RHOBTB1, RHOF, RHOH, RIMS2, RIN3, RIPK2, RIPOR2, RIT1, RMC1, RMND5A, RNF13, RNF144B, RNF181, RNF187, RNF19B, RNF215, RNF8, ROBO1, ROBO4, RP1, RPA3, RPL17, RPL22L1, RPN1, RPRD2, RPS21, RPS27, RPS27L, RPS29, RPS3A, RPS6KA3, RPS6KA5, RPS6KC1, RPS9, RPTOR, RPUSD3, RRAGB, RRAS2, RRM1, RRP15, RSAD2, RSL24D1, RSPO4, RSRP1, RTKN2, RTL5, RTL9, RTN1, RTN3, RTN4, RTP2, RUBCN, RUFY1, RUFY3, RUFY4, RUNDC3B, RUNX2, RUVBL1, RXFP1, RXRA, RXRB, RYBP, RYK, S100A2, S1PR4, SAGE1, SAMD4A, SAMD9, SARDH, SARNP, SASH1, SATB1, SAV1, SBF2, SBNO2, SCAPER, SCARB1, SCG2, SCML1, SCML4, SCN2A, SCN8A, SCNN1B, SCOC, SCRIB, SCRT1, SCUBE3, SDCBP, SDHAF3, SDK1, SEC14L2, SEC22A, SEC22B, SEC61A1, SEC61A2, SEL1L3, SELENOK, SELENOT, SEMA4A, SEMA6D, SENP6, SENP8, SEPTIN11, SEPTIN5, SERBP1, SERINC3, SERPINA2, SERPINB8, SERPINE2, SESN1, SETD5, SETDB2, SFI1, SFRP4, SFSWAP, SFT2D1, SGCB, SGCD, SGK1, SGMS2, SH2D1A, SH2D3C, SH2D4A, SH2D4B, SH3BP1, SH3BP4, SH3GL2, SH3GLB1, SH3KBP1, SH3PXD2B, SH3TC2, SHANK3, SHC4, SHH, SHISA2, SHISA8, SHISA9, SHMT2, SHOX, SHQ1, SIK2, SIL1, SIPA1L1, SIRPB2, SIRT2, SKAP2, SLAIN1, SLAIN2, SLAMF1, SLC10A4, SLC13A1, SLC17A6, SLC17A9, SLC1A1, SLC22A12, SLC22A2, SLC22A3, SLC23A2, SLC24A1, SLC24A4, SLC25A10, SLC25A24, SLC25A51, SLC25A6, SLC26A2, SLC28A3, SLC29A1, SLC2A13, SLC2A2, SLC2A9, SLC30A8, SLC35F1, SLC35G2, SLC36A4, SLC38A1, SLC38A11, SLC38A2, SLC38A4, SLC39A14, SLC41A2, SLC44A1, SLC46A3, SLC4A7, SLC5A12, SLC5A5, SLC6A15, SLC6A19, SLC7A3, SLC7A7, SLC7A9, SLC8A3, SLC9A1, SLC9A8, SLC9B2, SLCO1A2, SLCO3A1, SLCO4A1, SLCO4C1, SLCO5A1, SLIT2, SLITRK1, SLITRK6, SLMAP, SMAD2, SMAD3, SMAD4, SMAD7, SMG1, SMIM29, SMLR1, SMU1, SMURF1, SMYD2, SMYD3, SNAI1, SNAI2, SNCG, SNF8, SNTG1, SORCS3, SOX3, SP1, SP100, SPAG6, SPATA12, SPATA13, SPATA16, SPATA18, SPCS3, SPESP1, SPIN3, SPIN4, SPMIP2, SPP1, SPPL3, SPR, SPRED1, SPRYD3, SPSB1, SPTBN1, SQSTM1, SRA1, SRC, SRD5A2, SREBF1, SRGAP2, SRGN, SRPRB, SRSF11, SRSF6, SS18, SSBP3, SSPN, SSRP1, SSUH2, ST3GAL6, ST6GALNAC3, ST6GALNAC6, ST8SIA1, STAC2, STAC3, STARD13, STAT1, STEAP1B, STEAP3, STH, STIM2, STK24, STK31, STK39, STOML3, STS, STX1A, STX8, STXBP6, SUB1, SUGCT, SULT1C2, SVIP, SYF2, SYNGR1, SYT1, SYT4, SYTL3, TAB2, TAF1, TAF11, TAF1B, TAF4, TAGAP, TAGLN2, TANK, TATDN1, TBC1D1, TBC1D4, TBCEL, TBL1X, TBPL1, TBX1, TBX15, TBX19, TBX21, TCEA2, TCF12, TCF4, TCF7, TCIM, TCOF1, TCTN1, TCTN3, TECPR2, TECRL, TECTA, TECTB, TEF, TENM1, TEP1, TESC, TET1, TEX101, TEX13A, TEX48, TEX50, TEX9, TFCP2L1, TFF3, TG, TGFBR3, TGIF2LX, TGOLN2, THAP12, THAP4, THBS2, THEMIS, THG1L, THOC2, THY1, TIAM2, TIGD4, TIMM21, TINAGL1, TIPE1, TKT, TKTL2, TLE1, TLN1, TLR1, TLR4, TLR8, TM4SF20, TM4SF4, TM9SF1, TMA7, TMBIM6, TMCC1, TMCC2, TMCC3, TMEM106B, TMEM117, TMEM130, TMEM131, TMEM138, TMEM140, TMEM141, TMEM154, TMEM160, TMEM161B, TMEM167B, TMEM17, TMEM170B, TMEM184C, TMEM267, TMEM37, TMEM38B, TMEM65, TMOD1, TMPRSS11D, TMTC3, TNFAIP1, TNFAIP2, TNFAIP8, TNFRSF11B, TNFRSF18, TNFSF11, TNFSF13B, TNFSF18, TNFSF8, TNIP1, TNIP3, TOP1, TOP1MT, TOR1B, TOR4A, TP53AIP1, TP53BP2, TP53I11, TP63, TPD52, TPK1, TPSD1, TRAF1, TRAF3, TRAF3IP2, TRAF5, TRAM1L1, TRAM2, TRANK1, TRARG1, TRDMT1, TRERF1, TRHDE, TRIB1, TRIL, TRIM2, TRIM29, TRIM34, TRIM49B, TRIM55, TRIM69, TRIO, TRMT1L, TRMT5, TRNT1, TRPA1, TRPC3, TRPC4, TRPC4AP, TRPS1, TSC22D1, TSC22D2, TSC22D3, TSG101, TSGA10, TSHZ2, TSLIG1, TSLIG3A, TSLIG3B, TSLP, TSN, TSPAN14, TSPAN3, TSPAN5, TSPAN9, TSPO, TSPYL1, TTC1, TTC14, TTC23L, TTC5, TTLL7, TUBA1A, TUBB2B, TUBE1, TWF1, TXK, TXNL4B, TYRP1, U2AF1, U2AF2, UBA5, UBAP1, UBASH3A, UBD, UBE2H, UBE2I, UBE2L6, UBE2NL, UBE3B, UBL3, UBL4B, UBQLN2, UBR4, UCHL5, UFM1, UGGT1, UGGT2, UGP2, UGT2B10, UGT2B7, ULBP2, ULK4, UNC5CL, UNC80, UQCC4, UQCC5, UQCRFS1, UQCRQ, URI1, USE1, USP30, USP47, USP54, USP6NL, USP9X, UTS2B, UTY, VAC14, VAPB, VASP, VAV3, VCP, VCX, VDAC1, VDR, VMA22, VMP1, VOPP1, VPS13B, VPS13D, VPS35, VPS37B, VPS41, VPS51, VRK2, VSIG4, VTI1A, VWA5A, VWDE, WARS2, WASF2, WDFY1, WDFY2, WDPCP, WDR7, WDR81, WDSUB1, WHAMM, WIPI1, WIPI2, WNT10A, WNT11, WWOX, WWTR1, XCL1, XCR1, XKR4, XPOT, XRN1, YBX2, YLPM1, YPEL5, YTHDC2, ZBED1, ZBED8, ZBP1, ZBTB20, ZBTB24, ZBTB38, ZBTB40, ZBTB43, ZBTB7A, ZC3H12C, ZCCHC14, ZCCHC7, ZDHHC8, ZEB1, ZFAND3, ZFAT, ZFP36L1, ZFP36L2, ZFP64, ZFR2, ZFYVE21, ZFYVE26, ZG16, ZIC2, ZMAT3, ZMAT4, ZNF107, ZNF140, ZNF141, ZNF157, ZNF165, ZNF18, ZNF184, ZNF19, ZNF215, ZNF250, ZNF274, ZNF281, ZNF362, ZNF365, ZNF366, ZNF430, ZNF431, ZNF48, ZNF506, ZNF519, ZNF521, ZNF536, ZNF543, ZNF549, ZNF563, ZNF574, ZNF622, ZNF623, ZNF626, ZNF648, ZNF664, ZNF687, ZNF695, ZNF708, ZNF710, ZNF716, ZNF729, ZNF732, ZNF736, ZNF770, ZNF827, ZNF92, ZNF99, ZNG1E, ZNRF2, ZSCAN10, ZXDA, ZZZ3
Column: 41375_2023_2013_MOESM4_ESM.xlsx-Table_S8_7-Gene_Name
Caption: 593 upregulated and 429 downregulated genes. Results were validated in L-428 cells (Supplementary Table **S8**)  Supplementary Table S8

Genes (24): AP3B2, BSN, CARMIL2, CHGB, CPLX1, CPLX2, DISP2, GOLGA7B, HBA1, HBA2, KCNB1, MAPK8IP2, MMP24, PGBD5, RUNDC3A, SCAMP5, SCGB1D2, SNAP25, STMN3, SYP, TMEM145, TMEM198, TNPO2, VGF
Column: 41375_2023_2013_MOESM4_ESM.xlsx-Table_S8_8-Wagoner_et_al_2010
Caption: 593 upregulated and 429 downregulated genes. Results were validated in L-428 cells (Supplementary Table **S8**)  Supplementary Table S8

Genes (1281): AARSD1, ABCA1, ABCA2, ABCG1, ABHD13, ABTB2, ACO1, ACP2, ACRBP, ACSBG2, ACTN1, ACTN4, ADAM11, ADAP1, ADAT2, ADD2, ADGRA2, ADGRF3, ADGRL1, ADNP, ADNP2, ADO, ADTRP, AEBP2, AGO2, AGPAT3, AICDA, AJM1, AK6, AK7, AKAP1, ALCAM, ALDOA, ALDOC, ALG3, ALKBH5, ALOX12B, ANKLE1, ANKRD13B, ANKRD30BL, ANKRD36B, ANKRD40, ANKRD54, ANO9, ANXA1, APBA2, APTX, ARFGEF2, ARHGAP11A, ARHGAP19, ARHGAP8, ARHGAP9, ARL2BP, ARL4D, ARRDC2, ARVCF, ASB13, ASB4, ASF1B, ASIC1, ASMTL, ASPM, ASXL1, ATAD5, ATG16L2, ATG9B, ATL2, ATP2C2, ATP5PF, ATP6V1C1, ATP6V1C2, ATP6V1D, ATP6V1E1, ATP6V1G1, ATP7B, ATP9A, ATRX, ATXN2L, ATXN7L2, AUNIP, AURKA, AURKB, B4GALT5, B4GAT1, BACC1, BAGE5, BAIAP2L2, BAIAP3, BCAS4, BCL2L12, BCOR, BDKRB2, BDP1, BHLHA15, BHLHE23, BIN3, BIRC3, BIRC5, BLM, BLTP3A, BMAL1, BMPER, BNIP3L, BORCS8-MEF2B, BPIFB4, BPNT2, BRD1, BRME1, BTAF1, BTBD2, BTF3, BUD23, BZW1, C11orf91, C17orf58, C19orf53, C1GALT1, C1orf159, C1orf21, C20orf204, C3orf18, C6orf52, C8orf33, C9orf78, C9orf85, CABIN1, CABP1, CACUL1, CADM1, CALML6, CALU, CAMSAP3, CARD11, CARHSP1, CASP8AP2, CBFA2T3, CBLL1, CBR4, CBX3, CCAR2, CCDC106, CCDC117, CCDC12, CCDC134, CCDC187, CCDC25, CCDC34, CCDC61, CCDC66, CCDC70, CCDC77, CCDC78, CCDC85C, CCDC88C, CCNA1, CCNA2, CCNB1, CCNB2, CCNO, CCR4, CD22, CD226, CD24, CD247, CD300E, CD6, CD79B, CD81, CD9, CDC123, CDC20, CDC40, CDCA2, CDCA3, CDCA4, CDCA5, CDCA7, CDCA8, CDH26, CDH3, CDH6, CDK13, CDK2AP1, CDK2AP2, CDK5R1, CDK5RAP2, CDPF1, CDT1, CEBPG, CELSR2, CENPE, CENPF, CENPH, CENPI, CENPM, CENPN, CENPT, CENPV, CEP76, CERCAM, CFAP298, CGAS, CGB7, CHAF1A, CHAF1B, CHCHD10, CHD4, CHMP2A, CHMP7, CHPT1, CHRNA2, CHRNA4, CHRNA7, CHST14, CIMAP1B, CISD3, CIT, CIZ1, CKAP2, CKAP4, CLASRP, CLCF1, CLCN2, CLK4, CLSPN, CLUH, CMTM7, CNBP, COA7, COL6A3, COLEC11, COLGALT1, COLGALT2, COPRS, COQ10A, COQ2, CORO1B, CORO6, COTL1, COX4I1, COXFA4L2, CPA4, CPA5, CPAP, CPNE2, CPNE7, CPT1B, CRELD2, CRNKL1, CRTC1, CRYZ, CSE1L, CSF2, CSGALNACT1, CSPP1, CSRP2, CTCF, CTTNBP2, CTU1, CUEDC2, CUL1, CWH43, CXCL16, CYB561, CYP27B1, CYP46A1, CYTH3, DAB2IP, DAD1, DAPK1, DBF4, DBNL, DCAKD, DCK, DCUN1D2, DDC, DDN, DDR2, DDT, DDTL, DDX17, DDX21, DDX27, DDX3X, DDX55, DDX56, DDX6, DEF8, DENND3, DEPDC1B, DGCR6, DGCR6L, DGCR8, DHFR, DHRS11, DIAPH3, DISP2, DLG4, DLG5, DLGAP5, DLX6, DNA2, DNAH17, DNAH5, DNAJB1, DNAJB14, DNAJC17, DNAL1, DNLZ, DNM2, DNMT1, DNPH1, DOC2A, DPF3, DPYSL2, DROSHA, DSP, DTNBP1, DTX1, DUS3L, DVL1, DYNLT2B, E2F1, E2F8, EBF1, EBF4, ECD, EDF1, EEF1A2, EGLN3, EGR2, EIF2AK1, EIF3G, EIF4E3, EIF4ENIF1, ELF2, ELP3, ELP4, ELP5, EML1, ENDOG, ENO3, ENTPD4, EPB41L5, EPN1, ERCC6L, ERG, ERGIC1, ESCO1, ESCO2, ESPL1, ETS1, EVX2, EWSR1, EXOSC8, EXOSC9, EYA3, FADS3, FAHD2A, FAM120A, FAM131C, FAM133B, FAM193A, FAM219B, FAM3A, FAM53A, FAM76A, FAN1, FANCA, FANK1, FARS2, FASN, FBLN1, FBRSL1, FCGR2A, FEN1, FGD4, FGFR1, FGFR3, FHL2, FIGNL1, FKBP10, FKBP11, FOXK1, FRG1, FRMD8, FSAF1, FSTL3, FXYD2, FXYD6, FYN, G3BP1, GADD45B, GALT, GAREM1, GARNL3, GAS7, GATA5, GATD1, GCFC2, GCSH, GDA, GDPD1, GEM, GEMIN8, GGT1, GINS1, GINS3, GINS4, GJA3, GKAP1, GLA, GLG1, GLI1, GLIS2, GLUL, GLYCTK, GMEB2, GNE, GNL2, GNPTAB, GOLM1, GPATCH4, GPD1, GPM6B, GRAMD4, GRB2, GREM2, GRIN1, GRIP1, GSC2, GSTT4, GTF2E1, GTF2E2, GTPBP6, GTSE1, H1-6, H2AC21, H2AC6, H3C1, H3C15, HABP4, HAPLN3, HASPIN, HAUS6, HBS1L, HCN2, HDHD5, HEBP1, HELLS, HES1, HEY1, HHIPL1, HIGD2A, HIP1, HIRA, HIRIP3, HMGB1, HMGB3, HMGXB4, HMMR, HNRNPLL, HNRNPU, HOOK3, HORMAD2, HOXB9, HPDL, HRH2, HSF2, HSPA14, HTR2A, HYKK, IBTK, ICAM5, IFRD1, IFRD2, IFT20, IFT88, IGSF8, IL11RA, IL13, IL16, IL17RB, IL22, IL2RB, IL31, IL3RA, IL4, IL4R, INCENP, INHBC, INPP5A, INTS10, INTS9, IQGAP2, IRF2BP2, IRF4, ISCA1, ISG20L2, ITGA6, ITGA7, ITGA9, ITGAL, ITGB4, JADE1, JAKMIP3, JOSD1, JUNB, KANK2, KAT2A, KAT8, KATNB1, KCNAB3, KCNK12, KCNMB2, KCNQ2, KCTD12, KCTD9, KDELR2, KDM2B, KDM4B, KEAP1, KHK, KIAA1143, KIAA1586, KICS2, KIF11, KIF18A, KIF20A, KIF22, KIF26A, KIF2C, KIFC1, KIN, KISS1R, KLF13, KLF14, KLHL7, KNL1, KNSTRN, KPNA2, KRR1, KRT5, KRT8, KTI12, LAGE3, LAMA5, LARP1B, LARP4, LARP4B, LAT2, LAX1, LBP, LCK, LCORL, LDHC, LDLRAD4, LEAP2, LGMN, LHX4, LIAS, LIAT1, LIG3, LIMD2, LIN54, LIN9, LLGL2, LMF2, LRFN1, LRIF1, LRP11, LRP8, LRR1, LRRC15, LRRC20, LRRC59, LRRC9, LSM14A, LSM14B, LTAP1, LTV1, LY9, MACF1, MAK16, MAMDC4, MAN1A1, MAN1A2, MAP3K8, MAPK11, MAPK12, MAPK15, MAPK8IP2, MAS1, MATN4, MBD3, MBD4, MBIP, MCC, MCIDAS, MDM4, MDN1, MEF2B, MEF2D, MEGF11, MELK, MESP1, MESP2, MFAP5, MGAT3, MICAL3, MIS18A, MIS18BP1, MISO1, MISP, MKI67, MLC1, MLEC, MNT, MOB3C, MORC2, MORC3, MORC4, MORF4L1, MOV10L1, MPHOSPH8, MPHOSPH9, MRGBP, MTBP, MTCL1, MTFP1, MTFR1, MTFR2, MTG1, MTSS1, MVB12B, MXRA7, MYBL2, MYC, MYLIP, MYLK2, MYSM1, N4BP2, NAA40, NAA50, NAA80, NAAA, NABP2, NAF1, NAGA, NAV2, NCKAP5, NCOA3, NDUFV2, NEDD4L, NEIL3, NEK4, NELFCD, NEO1, NEUROG2, NFATC2, NFYB, NIBAN3, NKAPD1, NOAZFP, NOC2L, NOL12, NOXA1, NPAS2, NPAT, NPBWR2, NPC1L1, NPEPL1, NPL, NPY, NR4A1, NRARP, NRROS, NRTN, NSD2, NSMF, NT5C3B, NTRK1, NTSR1, NUCB1, NUCB2, NUDT8, NUFIP2, NUP50, NUSAP1, ODF2, OPLAH, OR4C46, ORC6, OSM, P2RY8, PABPC1, PABPC4, PACC1, PACSIN3, PAFAH1B2, PAFAH1B3, PAGR1, PAK1IP1, PALM2AKAP2, PANX2, PATZ1, PAXX, PBK, PCGF6, PCM1, PCNA, PDCD2, PDE4B, PDE7A, PDGFB, PDIA5, PDLIM2, PDRG1, PFKP, PHF14, PHF19, PHTF2, PHYHD1, PIANP, PIAS1, PIK3R1, PIK3R2, PIK3R3, PIK3R6, PILRB, PIN1, PINX1, PIP4K2B, PIP5KL1, PITPNC1, PITPNM2, PITX2, PKIG, PLA2G12A, PLBD1, PLCH1, PLEKHA2, PLEKHA7, PLEKHG4, PLIN2, PLK1, PLPP7, PLXNA1, PNKD, PNMA2, PNOC, POC1B, PODXL, POLA2, POLDIP3, POLE, POLE2, POLE3, POLR1E, POLRMT, POM121L12, PORCN, POTEA, PPAN, PPAN-P2RY11, PPARA, PPARGC1B, PPCDC, PPFIA3, PPIE, PPIH, PPP1R12B, PPP1R13B, PPP2CB, PPP3CC, PPP5C, PQBP1, PRDM14, PRDM15, PRELID1, PRELID3A, PREX1, PRIM1, PRKAR2B, PRKRIP1, PRLH, PRNP, PROSER1, PROZ, PRPF6, PRR11, PRRC2B, PSEN2, PSMC3IP, PSPC1, PTPN1, PTPRU, PUM1, PUS7L, PWWP2A, PXN, PXYLP1, PYY, QPCTL, QSOX2, RAB15, RAB26, RABGAP1L, RABGEF1, RABL6, RAD18, RAD51, RAD51AP1, RAD54B, RAD54L, RAE1, RAI1, RANBP1, RAP2A, RAPGEFL1, RASL10A, RASL11A, RASSF1, RASSF10, RASSF2, RBFOX3, RBL1, RBM17, RBM23, RBM24, RBM27, RBM38, RBM41, RC3H2, RCC1, RCCD1, RCOR1, REEP1, RESF1, REXO4, RFC1, RFC3, RFK, RFX2, RFXAP, RGMA, RGS10, RGS3, RIMKLA, RIMS3, RIN3, RITA1, RLIG1, RMP64, RNASEH2A, RNASEH2B, RNF114, RNF122, RNF215, RNF220, RNF4, RNFT1, RNFT2, RPL10, RPL10A, RPL11, RPL12, RPL13, RPL14, RPL17, RPL17-C18orf32, RPL18, RPL21, RPL22L1, RPL23, RPL24, RPL27, RPL28, RPL29, RPL3, RPL34, RPL36, RPL36A, RPL36A-HNRNPH2, RPL37, RPL4, RPL6, RPL7A, RPL8, RPS16, RPS17, RPS19, RPS19BP1, RPS20, RPS21, RPS24, RPS27, RPS29, RPS4Y2, RPS6, RPS6KL1, RRM1, RRP15, RSL24D1, RTEL1, RTF2, RYBP, S100A14, S100A2, S1PR4, SACK1D, SAMD1, SAPCD2, SARDH, SASS6, SBNO2, SCAMP5, SCAP, SCARB1, SCN4A, SCNN1D, SCOC, SCRT1, SDAD1, SDF4, SDHAF3, SEC11C, SEC14L2, SECISBP2, SELENOH, SELENOO, SEMA6D, SENP6, SEPTIN3, SEPTIN5, SERBP1, SERHL2, SERPINE2, SFI1, SFSWAP, SFXN4, SGF29, SGSM3, SH2D2A, SH2D4A, SH2D5, SH3RF1, SHANK3, SHCBP1, SHISA8, SIAH1, SINHCAF, SIPA1L1, SIRAL2, SIRT1, SIVA1, SIX1, SKA1, SKA2, SKA3, SLC17A9, SLC19A1, SLC23A2, SLC24A4, SLC25A10, SLC25A29, SLC25A37, SLC25A51, SLC25A6, SLC26A6, SLC27A4, SLC27A5, SLC29A2, SLC30A1, SLC30A3, SLC30A8, SLC39A14, SLC39A8, SLC43A1, SLC6A9, SLC9A5, SLC9A8, SLCO4A1, SLFN13, SLX9, SMAD2, SMAD3, SMAD6, SMC1A, SMOX, SMPD2, SMTN, SNAI1, SNAPC1, SNAPC2, SNAPC3, SNAPC4, SNAPC5, SNED1, SNIP1, SNX22, SOAT1, SOCS2, SORD, SOWAHD, SP1, SPAG4, SPAG5, SPATA13, SPC24, SPCS2, SPCS3, SPDL1, SPINDOC, SPIRE2, SPTB, SREBF1, SREBF2, SRGN, SRPK3, SRSF9, SSNA1, SSX2IP, ST6GALNAC3, ST6GALNAC6, STARD13, STAU1, STEEP1, STK31, STK39, STOX1, STRN3, STX10, SUGP2, SUPT4H1, SURF2, SUZ12, SYCP3, SYNGR1, SYP, SYT12, TAB2, TACC3, TAF1, TAF10, TAF11, TAF1L, TAF3, TAF4, TAF5, TAF6, TAF8, TAF9, TAF9B, TAPT1, TBC1D31, TBL1X, TBL1Y, TBP, TBPL2, TBX1, TBX21, TBXAS1, TCEA2, TCEANC2, TCF12, TCF20, TCF3, TCF7, TDRD3, TEF, TERT, TESC, TET1, TEX19, TFF3, TG, TGS1, THADA, THAP4, THBS2, THEMIS, THEMIS2, THY1, TIMELESS, TIMM17A, TIMM21, TIMM8B, TIPIN, TK1, TLCD4, TLE3, TMCO6, TMED10, TMED4, TMED9, TMEM145, TMEM150A, TMEM161A, TMEM161B, TMEM165, TMEM17, TMEM214, TMEM231, TMEM259, TMEM37, TMEM38A, TMEM52, TMEM88, TMEM97, TMPRSS9, TMUB1, TMX2, TNFRSF10A, TNFRSF13C, TNFRSF18, TNFRSF4, TNK1, TOP1MT, TOP2A, TOPBP1, TOR4A, TOX2, TPD52L2, TPK1, TPX2, TRABD, TRAF2, TRAM2, TRANK1, TRARG1, TRERF1, TRIM14, TRIM24, TRIM28, TRIM29, TRIM33, TRIM49B, TRMT1, TRMT10A, TRMT2A, TRMT61A, TRMU, TRNT1, TROAP, TRPS1, TSC22D1, TSHZ1, TSHZ2, TSPAN31, TSPAN4, TSPO, TSR1, TSR3, TTC23L, TTC3, TTC31, TTC33, TTC7B, TTI2, TTK, TUBGCP6, TUSC2, TUT1, TXLNG, TYW3, UAP1, UBAP1L, UBAP2, UBAP2L, UBASH3A, UBE2C, UBE2J2, UBE2L3, UBE2O, UBE2T, UBL4A, UBOX5, UBTF, UBXN8, UCK2, UHRF1, ULBP2, URI1, USP1, USP13, USP16, USP36, USP42, VAMP1, VDAC1, VDR, VEGFD, VPS37B, VRK1, WBP11, WBP2NL, WDR27, WDR4, WDR76, WIPI2, WNT11, WRN, WRNIP1, XCL2, XYLB, YAE1, YBX1, YBX2, YJU2, YME1L1, YRDC, ZBED1, ZBED4, ZBTB11, ZBTB14, ZBTB21, ZBTB8A, ZC3H12C, ZC3H7B, ZCCHC24, ZCCHC4, ZCCHC9, ZDHHC8, ZFP1, ZFP36L2, ZFP64, ZG16, ZGRF1, ZHX2, ZIC2, ZMAT1, ZMAT2, ZMIZ1, ZMYM5, ZMYND15, ZNF10, ZNF100, ZNF101, ZNF106, ZNF124, ZNF16, ZNF195, ZNF217, ZNF236, ZNF267, ZNF326, ZNF362, ZNF365, ZNF394, ZNF395, ZNF423, ZNF430, ZNF446, ZNF48, ZNF532, ZNF552, ZNF580, ZNF581, ZNF587, ZNF587B, ZNF614, ZNF623, ZNF696, ZNF706, ZNF707, ZNF708, ZNF724, ZNF740, ZNF746, ZNF770, ZNF777, ZNF787, ZNF823, ZNF92, ZNF93, ZRANB3, ZSCAN21, ZSCAN25, ZSCAN29, ZWINT
Column: 41375_2023_2013_MOESM4_ESM.xlsx-Table_S8_9-hgnc_symbol_1
Caption: 593 upregulated and 429 downregulated genes. Results were validated in L-428 cells (Supplementary Table **S8**)  Supplementary Table S8

Paper: PMC10624633 (part 3 of 4)
